Source: Rummagene, which extracts columns of genes from supplementary tables. Genes are given as human symbols even where the study used another organism, and not in the table's order.

Genes (547): ABCA1, ABCB1, ABCB11, ABCB4, ABCC1, ABCC10, ABCC2, ABCC3, ABCC5, ABCC9, ABCG2, ABI1, ABL1, ABL2, ACTB, ACTG1, ACVR1, ADIPOQ, ADRA1A, ADRA1B, ADRA1D, ADRB1, ADRB2, AFP, AGTR1, AHR, AKT1, AKT2, AKT3, ALB, ALDH1A1, ALK, ALOX12, ALOX15, ALOX15B, ALPG, ALPI, AMOT, ANO1, ANPEP, APAF1, APC, APEX1, APOA1, APOA5, APOB, APOE, APP, AQP9, AR, ARID1A, ARSA, ATAD5, ATM, ATP1A1, ATP1A2, ATP1A3, ATP1A4, ATP1B1, ATP1B2, ATP1B3, ATP5F1A, ATP5F1B, ATP5F1C, ATRX, ATXN2, AURKB, AVPR2, AXL, BACE1, BAD, BAP1, BAX, BAZ2B, BCHE, BCL2, BCL2L1, BCL2L2, BCL6, BCR, BDNF, BIRC5, BLK, BLM, BMP7, BRAF, BTK, CA1, CA12, CA14, CA2, CA4, CA6, CA9, CACNA1C, CACNA1D, CACNA1F, CACNA1G, CACNA1H, CACNA1I, CACNA1S, CACNB1, CACNB2, CACNB3, CACNB4, CALCA, CALM1, CAMK2A, CAMLG, CAPG, CARM1, CATSPER1, CATSPER2, CATSPER3, CATSPER4, CBL, CBR1, CBX1, CCL11, CCL17, CCN2, CCND1, CD28, CD34, CD40LG, CD80, CD86, CDC25C, CDC37, CDC42BPA, CDK1, CDK4, CDK6, CDKN1A, CDKN1B, CDKN2A, CEBPB, CEL, CEP72, CFL1, CFLAR, CFTR, CHRM1, CHRM2, CHRM3, CHRNA10, CHRNA3, CHRNA4, CHRNB4, CLCN3, CNGA1, CNGA2, COIL, CP, CRKL, CRP, CRTC2, CSF1R, CSF2, CSF3R, CSK, CSNK2A1, CSNK2B, CST3, CTLA4, CXCL12, CYBA, CYBB, CYP19A1, CYP1A1, CYP1A2, CYP1B1, CYP2C19, CYP2C9, CYP2D6, CYP2E1, CYP2J2, CYP3A4, CYP3A5, CYP3A7, DCK, DDIT3, DDR2, DFFB, DHFR2, DNMT1, DNMT3A, DNMT3B, DOK5, DRD1, DRD2, DROSHA, DYRK1A, DYRK3, E2F1, EED, EGFR, EHMT1, EHMT2, EIF3F, EML4, EP300, EPHA2, EPHA5, EPHB4, ERBB2, ERBB3, ERBB4, ERCC6, ESR1, ESR2, ETV6, EZH2, F2, F2RL1, FABP1, FCGR3A, FCGR3B, FEN1, FES, FGF2, FGF22, FGF6, FGFR1, FGFR2, FGFR3, FGFR4, FGR, FLT1, FLT3, FLT4, FRK, FXYD2, FYN, G6PD, GAA, GABPA, GALK1, GATA3, GBA1, GJA1, GLP1R, GLS, GMNN, GPR35, GSR, GSTA1, GSTM1, GSTP1, GZMA, HCK, HDAC1, HDAC10, HDAC11, HDAC2, HDAC3, HDAC4, HDAC5, HDAC6, HDAC7, HDAC8, HDAC9, HGF, HIBCH, HIF1A, HLA-A, HMGB1, HPGD, HPSE, HRAS, HRH1, HSD17B10, HSD17B3, HSF1, HSP90AA1, HSP90AB1, HSP90B1, HSPA2, HSPA8, HSPB1, HSPB2, HSPG2, HTR2A, HTR2C, HTR6, HTR7, HTT, IAPP, ICAM3, IDE, IDH1, IDH2, IGH, IL10, IL15, IL2, IL2RA, IL5, IL6, ILF3, IMPDH2, IRAK4, ITGAL, ITGB2, JAK1, JAK2, JUN, KAT2A, KCNA1, KCNA5, KCNH1, KCNH2, KCNJ1, KCNJ11, KCNJ8, KCNMA1, KCNN1, KCNN2, KCNN3, KDM4A, KDM4E, KDR, KIT, KLF5, KLK3, KMT2A, KRAS, LCK, LIF, LIMK1, LPL, LYN, MAP2K1, MAP2K2, MAP3K10, MAP3K20, MAP4K5, MAPK1, MAPK14, MAPK3, MAPT, MBP, MCL1, MDM2, MET, MINK1, MLNR, MMP13, MMP2, MMP25, MMP9, MPHOSPH8, MPL, MPO, MTOR, MUC16, MYCN, MYOD1, NCF4, NF1, NFE2L2, NFKB1, NFKB2, NOS1, NOS2, NOS3, NPM1, NPSR1, NQO2, NR1I2, NR3C1, NR4A3, NRAS, NRG1, NT5C3A, NTF3, ODC1, PADI4, PAX8, PDGFRA, PDGFRB, PEBP1, PIK3C2A, PIK3C2B, PIK3C2G, PIK3C3, PIK3CA, PIK3CB, PIK3CD, PIK3CG, PIK3R1, PIK3R2, PIK3R3, PIK3R4, PIK3R5, PIK3R6, PIM1, PKN1, PKN2, PKN3, PLAU, PLK4, PNPLA3, POLB, POLH, POLI, POLK, PON1, POR, PPARA, PPARD, PPARG, PPAT, PPIA, PPIF, PPP1CA, PPP3CA, PPP3R2, PRKCA, PRKCB, PRKCD, PRKCE, PRKCG, PRKCH, PRKCI, PRKCQ, PRKCZ, PRKD1, PRKD2, PRKD3, PTEN, PTGER1, PTGES, PTGS1, PTGS2, PTK6, RAC2, RAD52, RALBP1, RAPGEF3, RECQL, RELA, REN, RET, RGS4, RHOA, RORC, RPS19, RUVBL2, RXRA, SAG, SCARB1, SCN10A, SCN4A, SCN5A, SF3B3, SHBG, SIK1, SIK2, SIK3, SLC22A12, SLC23A1, SLC2A4, SLC6A2, SLCO1B1, SLCO1B3, SLCO4C1, SLK, SMAD2, SMAD3, SMAD4, SMARCB1, SMN1, SMN2, SRC, SRI, SRMS, STAT3, STAT5B, STK17B, SULT1A1, SULT2B1, SUMO1, SYK, TAC1, TAOK1, TBXA2R, TCF7L2, TEC, TFPI, TH, THBD, THPO, THRB, TMPRSS15, TNF, TNFRSF10B, TNK2, TOP1, TOP2A, TOP2B, TP53, TP73, TPMT, TRAP1, TRPA1, TRPV1, TSHB, TUBA1A, TUBA1B, TUBA1C, TUBA3C, TUBA3D, TUBA3E, TUBA4A, TUBB, TUBB1, TUBB2A, TUBB2B, TUBB3, TUBB4A, TUBB4B, TUBB6, TUBB8, TYMS, TYR, UBA1, UBE2N, UBE2T, UGT1A7, UGT1A8, UGT3A1, UMOD, USP1, USP2, VCAM1, VCAN, VDR, VEGFA, VIM, VIP, VWF, WRN, WT1, XDH, XIAP, YES1
Column: 10522_2024_10126_MOESM3_ESM.csv--Senolytic_Targets

Genes (408): ABCA1, ABCB1, ABCC2, ABCG2, ABL1, ACACB, ACE, ACSL4, ACVR1, ADA, ADRA1A, ADRB1, ADRB2, AGT, AGTR1, AGTR2, AHR, AKR1C1, AKT1, ALDH1A1, ALK, ALOX15, ALOX5, ALPG, ALPL, AMHR2, ANXA1, APC, APEX1, APOA5, APOB, APOBEC3A, APOBEC3G, APOE, APP, AR, ARNT, ATAD5, ATM, ATR, ATXN2, AURKB, BAX, BAZ2B, BDNF, BGLAP, BIRC5, BLM, BRAF, BRCA1, CACNA1A, CACNG1, CALM1, CAPN10, CASP2, CASP3, CASP6, CASP7, CASR, CBR1, CBX1, CCL17, CCNA2, CCR2, CD40LG, CDK2, CDK7, CEACAM5, CEL, CETP, CFTR, CHEK1, CLEC14A, CLK4, CNR2, CPA6, CRH, CRLF2, CRTC1, CRTC2, CSF1R, CSF3R, CSNK2A1, CTDSP1, CTLA4, CXCL8, CXCR2, CYBA, CYBB, CYP11B2, CYP19A1, CYP1A2, CYP1B1, CYP2C19, CYP2C8, CYP2C9, CYP2D6, CYP3A4, CYP3A5, DCN, DDC, DDIT3, DEFA1, DIABLO, DOT1L, DRD1, DRD2, EGFR, EHMT2, EIF4E, EML4, EPHA8, ERBB2, ESR1, ESR2, ESRRA, ESRRB, ESRRG, ETFDH, F2, F3, F9, FADS1, FBXW7, FEN1, FFAR1, FGF2, FGF22, FGFR1, FGFR3, FKBP1A, FKBP4, FLCN, FMO5, FOXO3, GAA, GADD45A, GAL, GATM, GBA1, GCLM, GDF15, GFAP, GFER, GLO1, GLS, GMNN, GPD1, GPER1, GPR35, GPR83, GSTM1, GSTP1, HAS3, HDAC2, HGF, HIF1A, HLA-DRB1, HMGCR, HNF1B, HNF4A, HPGD, HRAS, HRH1, HSD11B1, HSD11B2, HSD17B10, HSPB2, HTR1A, HTR1D, HTR1E, HTR2A, HTR3B, HTR7, HTT, ICMT, IDH1, IGFBP1, IL10, IL15, IL17A, IL1B, IL1R1, IL7, IL7R, ITGA5, ITGAL, ITGAM, ITGB3, JAG1, JAK1, JAK2, JAK3, KANSL3, KCNH2, KCNJ11, KCNJ4, KCNK3, KDM4A, KDM4E, KHSRP, KIF6, KLK3, KRAS, L3MBTL1, LEPR, LIF, LIMK1, LIPC, LPIN1, LRRK2, LTK, MAP2K3, MAP4K2, MAP4K5, MAPK10, MAPK14, MAPT, MBNL1, MCL1, MET, MGMT, MIF, MMP1, MMP2, MPHOSPH8, MPL, MTNR1A, MTNR1B, MTOR, NBEA, NCOA1, NCOA2, NEK2, NF1, NFE2L2, NFKB1, NFKB2, NOS1, NOTCH1, NPC1, NPPC, NPSR1, NPY, NQO1, NQO2, NR1H4, NR1I2, NR1I3, NR2E3, NR3C1, NR3C2, NR5A1, NRAS, NRG1, NTF3, ODC1, OPRD1, OPRK1, OPRM1, P4HB, PAEP, PAX4, PC, PDE4B, PDE4D, PECAM1, PGR, PI4K2B, PIK3C2A, PIK3C2B, PIK3C2G, PIK3C3, PIK3CA, PIK3CB, PIK3CD, PIK3CG, PIK3R1, PIK3R2, PIK3R3, PIK3R4, PIK3R5, PIK3R6, PIM1, PLAU, PLAUR, PLEKHJ1, PLG, PLIN1, PLK1, PLTP, POLB, POLH, POLI, POLK, POMC, PON1, POR, PPARA, PPARD, PPARG, PRKAA1, PRKAA2, PRKAB1, PRKAB2, PRKAG1, PRKAG2, PRKAG3, PRKCA, PRKD1, PRL, PRPF31, PTEN, PTGES3, PTGS1, PTGS2, PTK2B, PTP4A3, PTPRC, RAB9A, RACGAP1, RAPGEF3, RAPGEF4, RB1, RBL2, RBP4, RECQL, RELA, RET, RHEB, RHOA, RIPK1, RORC, RPS6KB1, RXRA, RXRB, RXRG, RYR2, SCAP, SCD, SFTPA1, SH2B3, SHBG, SIRT1, SLC19A3, SLC22A1, SLC22A2, SLC22A3, SLC29A4, SLC2A1, SLC2A2, SLC2A3, SLC2A4, SLC47A1, SLC47A2, SLC5A7, SLC8A1, SLCO1B1, SLCO1B3, SLCO2B1, SMAD2, SMAD3, SMN1, SMN2, SMOX, SMS, SNCA, SP1, STK11, SULT1C3, TARDBP, TAT, TCF7L2, TEK, TG, TGFB1, TGM2, THBD, THBS1, THPO, TJP1, TOP1, TOP2A, TP53, TPM3, TRPC5, TRPM3, TRPM4, TRPM5, TRPV1, TSC1, TSC22D3, TSHR, TXNRD1, TYK2, TYMS, UGT1A1, UGT1A3, UGT1A8, UGT1A9, UGT2B7, UGT3A1, VDR, VHL, WRN, WT1, XBP1, YARS1
Column: 10522_2024_10126_MOESM3_ESM.csv--Senomorphic_targets

Genes (53): ANP32B, ARRDC4, BLCAP, CBS, CBX2, CCND3, CDC50A, CDCA7L, CHPF2, CLSTN2, DHRS7, DNAI3, DNAI4, ELMOD1, FAM234B, FBL, GPR155, H1-1, H1-3, H1-4, H2AC21, H2AJ, ITPRIPL1, JCAD, KIAA1671, LBR, LRP10, MCUB, NCSTN, NIBAN1, PAM, PARP1, PDLIM1, PLOD1, POFUT2, PTCHD4, PTMA, RND3, SAMD9L, SARAF, SLC16A14, SLC9A7, SLCO2B1, SMCO3, SRPX, SRPX2, SSRP1, STAT1, TAP1, TMEM59, TMSB15A, TNFRSF10C, TNFSF13B
Column: 10522_2024_10126_MOESM3_ESM.csv--Casella_et_al

Genes (10): ATOSB, CHMP5, DGKA, MEIS1, PATZ1, RHNO1, SPIN4, TSPAN13, USP6NL, ZBTB7A
Column: 10522_2024_10126_MOESM3_ESM.csv--Segura_et_al

Paper: PMC11486819 (part 3 of 3)
